Paper: PMC8085500
Gene lists read by software from the paper's tables and supplementary files (Rummagene). Names were converted to human gene symbols, whatever the organism studied; row order is not kept.

Column: Table_6.xlsx-TableS6-HGNC_SYMBOL
Caption: 50 DEG (sorted by decreasing log2FC) with same and opposite modulation signs were drawn. **Table S6**  Click here for additional data file
Genes (918): AAMDC, ABCG4, ABHD14A, ABHD4, ABRAXAS1, ACACA, ACAP1, ACP3, ACRBP, ACSL1, ACSL5, ACTA2, ACVR2A, ACVRL1, ADA, ADAM10, ADAM8, ADGRE3, ADORA1, ADRA2B, ADRB2, ADTRP, AFDN, AGRP, AIF1, AIG1, AIM2, AK8, AKAP10, AKT3, ALCAM, ALDH18A1, ALDH2, ALDH4A1, ALKBH8, ALS2CL, ANGPTL6, ANLN, APAF1, APOL3, APOO, APPL2, ARAP2, ARG2, ARHGAP18, ARHGAP27, ARL17A, ARMC7, ASAP2, ASF1B, ASGR1, ASPHD1, ASPM, ASRGL1, ATG16L2, ATL1, ATOX1, ATP6V1H, ATPAF2, ATXN2L, AUNIP, AURKA, AURKB, B3GNT2, B3GNT8, BAALC, BABAM2, BAIAP2, BBLN, BBOF1, BCOR, BDH1, BICRAL, BIRC5, BIVM, BLVRB, BMP2K, BORA, BPI, BRI3BP, BUB1, BZW1, BZW2, C1RL, C1S, C1orf54, C3, C3AR1, C3orf18, CACNA2D3, CACNA2D4, CADM1, CAPN11, CASD1, CASP8, CAVIN1, CBFA2T2, CBX7, CCDC112, CCDC170, CCDC34, CCDC81, CCDC85B, CCL18, CCL2, CCL20, CCL22, CCL3, CCN3, CCNA1, CCNA2, CCNB1, CCNB2, CCND1, CCND2, CCND3, CCNE2, CD163, CD1A, CD276, CD300C, CD302, CD38, CD40, CD52, CDA, CDC14B, CDC20, CDC25A, CDC45, CDC7, CDCA5, CDCA7, CDCP1, CDK1, CDK14, CDK5RAP2, CDK6, CDKN2B, CDT1, CENPK, CENPU, CEP120, CEP170, CEP55, CERT1, CFB, CHAF1A, CHAF1B, CHI3L2, CHPF, CHRNA5, CIBAR1, CIDEB, CIROZ, CIRSR, CISH, CKAP2L, CKAP4, CKB, CKS2, CLCN6, CLIC4, CLMN, CLOCK, CMBL, CMSS1, CMTM8, CNIH3, CNPY3, COBLL1, COL22A1, COL8A2, CORO1A, COX5B, COXFA4L3, CPEB3, CPNE9, CPPED1, CPVL, CRACR2B, CREBRF, CRIP1, CRISPLD2, CRTAP, CRYL1, CSF1, CST7, CTNNAL1, CTRC, CTSC, CTSZ, CTTN, CUL7, CXCL10, CXCL5, CXCL9, CXXC5, CYFIP2, CYP2S1, CYRIA, CYSLTR1, DBN1, DCBLD1, DDIAS, DDX51, DEF6, DFFB, DHCR7, DHDH, DISC1, DLGAP4, DLGAP5, DNAAF2, DNASE2, DNM3, DNMT3A, DNTTIP2, DPCD, DPEP2, DPP4, DRAXIN, DRC9, DSE, DTL, DTNA, DUSP14, DUSP6, ECM1, EEF2K, EFEMP2, EHD1, EHD3, EID2B, EIF2AK3, EIF2B1, EIF3C, ELMOD1, EMC1, EMILIN1, EML4, EMP1, ENC1, ENO2, ENTHD1, ENTPD7, EPB41L1, EPHB1, EPHX1, EPOR, ERBB2, ETHE1, EVA1B, EVI2B, EXO1, F12, F3, F8, FABP3, FAM110B, FAM117B, FAM124B, FAM131B, FAM162A, FAM20A, FAM32A, FAM53B, FAR2, FAS, FAXDC2, FBN2, FBXO32, FBXO9, FCAR, FERD3L, FERRY3, FFAR4, FGD2, FGD5, FH, FLT4, FLVCR2, FLYWCH2, FMNL2, FMNL3, FOCAD, FRG1, FUT6, G0S2, G6PD, GAA, GADD45GIP1, GAL, GAMT, GASK1B, GATD1, GATM, GBP1, GBP2, GCHFR, GDF15, GEM, GFPT1, GGA2, GIMAP7, GINS4, GLT1D1, GNB4, GPC4, GPER1, GPR132, GPT2, GPX3, GRAMD1A, GRB10, GREM1, GSTM4, GTPBP4, H2AC18, H2AX, HBEGF, HERC3, HES4, HHAT, HIC2, HILPDA, HIVEP3, HJURP, HK3, HLA-DRB4, HMGB3, HMGCL, HMGCS1, HMMR, HNRNPU, HOMER1, HOMER3, HOPX, HOXB6, HPS4, HRK, HROB, HSD11B1, HSPBAP1, HYLS1, IARS1, ICA1, ICAM1, ICAM2, ICAM3, ICAM4, ID2, ID3, IDO1, IFT43, IFT56, IGF2BP2, IGF2BP3, IGFBP6, IGFLR1, IL16, IL1B, IL3RA, IL6, IL6R, IL7R, INKA1, INKA2, INPP5B, IRF1, IRF7, ISG20, ITGA4, ITGAM, ITPR1, JADE2, JAG1, JAML, JMJD7-PLA2G4B, JPT1, JPT2, KANK1, KCNE1, KCNJ2, KCNQ1, KCTD15, KIAA0513, KIAA1143, KICS2, KIF11, KIF15, KIF20B, KIF23, KLF2, KLF9, KLHDC1, KLHDC9, KLHL13, KLHL3, KLHL9, KNTC1, LACC1, LAMA5, LAMC1, LAYN, LDLR, LDLRAD3, LGALS3BP, LILRA3, LILRB4, LILRB5, LIMA1, LIMK2, LIPT1, LMOD3, LRIG2, LRP1, LRP8, LRRC28, LRRC61, LRRC8A, LRRC8C, LTB4R, LY6G5C, LYRM1, MACROD1, MACROH2A2, MAD2L1, MAFB, MAMLD1, MAN1C1, MAP1LC3A, MAP4K5, MAPK13, MAPK15, MARCKS, MARCKSL1, MARCO, MAVS, MBD4, MBOAT2, MCM10, MCM2, MCM4, MCOLN1, MCTS1, MDK, MEF2C, MELK, MERTK, MESP1, METTL1, MFGE8, MFSD11, MIB2, MID2, MINDY1, MLLT11, MMP12, MMP25, MNS1, MOB3B, MPI, MPST, MROH7, MRPL1, MRPL37, MRPL47, MRPL57, MRTO4, MS4A4A, MSANTD3, MSC, MSMO1, MT1A, MT1E, MT1F, MT1X, MTHFD1, MTHFD2, MVK, MYBPH, MYC, MYH10, MYL6B, MYO3B, MYOF, NAA15, NAIP, NAV2, NBN, NBPF11, NBPF14, NCAPG, NCAPH, NCK2, NCKAP1, NCOA5, NDUFA7, NDUFAF6, NDUFS5, NECTIN4, NEK2, NEK8, NENF, NES, NETO2, NFIL3, NFKB2, NFKBIA, NFKBIZ, NIBAN2, NINL, NIPSNAP1, NKG7, NLRP12, NME1, NOTCH3, NPAT, NPIPA1, NR1D2, NR1H3, NR2C2, NRGN, NRIP3, NT5C, NT5DC2, NTHL1, NUDT1, NUDT14, NUP155, NUSAP1, NXF3, NXPE3, OAS1, ODC1, OIP5, OMA1, ORM1, OSBPL5, OSCP1, OSM, OTULINL, OXER1, P4HA2, PAK1, PAN2, PANK3, PANX1, PAPLN, PARP12, PARP3, PBX4, PBXIP1, PCGF2, PDCD1LG2, PDE6G, PDE8B, PDP2, PDPN, PDPR, PDSS1, PFDN1, PFKFB3, PGBD5, PGM2, PGM2L1, PGM5, PHACTR1, PHACTR2, PHLDA3, PHLPP2, PIGA, PIK3R5, PIM3, PITX1, PKD2, PKIA, PKN1, PLAAT4, PLAUR, PLCD1, PLD3, PLEK2, PLEKHG3, PLEKHG4, PLS3, PLTP, PLXNC1, PMAIP1, PNP, PNPO, PODXL, POLA2, POLD1, POLD4, POLE2, POLQ, POLR1E, POLR2L, POLR3B, POPDC2, PPARA, PPIC, PPIL1, PPM1K, PPP3R1, PRIM1, PRKCA, PRMT1, PROCR, PRR5L, PRSS36, PSD3, PSMB9, PSPN, PTGDS, PTGES, PTGR2, PTMS, PXYLP1, PYGO2, PYROXD2, QPRT, QRFPR, QSER1, R3HDM2, RAB18, RAB20, RAB23, RAB33A, RAB34, RAB38, RAB40B, RAB7B, RABGGTA, RAD51AP1, RAD54L, RAI1, RANBP6, RAP1B, RAP2B, RARRES1, RASAL1, RASGRP4, RASSF1, RASSF6, RBAK, RBM38, RBM48, RBP1, RCSD1, REEP4, RELB, REPS2, REV3L, REXO5, RFC3, RFTN1, RFX2, RGCC, RGL2, RGS18, RGS20, RIF1, RMI2, RMND1, RNF125, RNFT2, RPGR, RPS6KA5, RRM2, RWDD2A, S100A16, S100A4, S100A8, S100P, SASH1, SASS6, SAT2, SAV1, SCRN1, SDF2L1, SDHD, SELENOM, SELENOP, SELPLG, SEMA3A, SEMA3E, SEMA4B, SEPTIN11, SERINC2, SERPINE1, SERPINF1, SETDB2, SEZ6L2, SGF29, SGMS1, SGTA, SHMT1, SHPK, SHROOM4, SIGIRR, SIGLEC1, SIK1, SIRT7, SLAMF6, SLAMF9, SLC19A1, SLC25A12, SLC25A26, SLC25A38, SLC27A3, SLC2A14, SLC2A6, SLC2A8, SLC30A3, SLC30A4, SLC39A8, SLC40A1, SLC41A3, SLC46A3, SLC7A11, SLC7A8, SLCO4C1, SLITRK4, SMDT1, SMPDL3A, SNAP23, SNCA, SNCAIP, SOCS1, SOCS2, SOD2, SORBS3, SORL1, SOX4, SP3, SPAG16, SPARC, SPATA12, SPATA18, SPIN1, SPRED2, SPRY2, SPSB1, SPTBN4, SPTY2D1, SQOR, SRC, SREBF1, SRGAP3, SRPX2, SRXN1, SSBP2, SSBP3, SSPN, ST6GALNAC4, STAC, STAP2, STARD13, STARD8, STAT1, STEAP1, STIP1, STK40, STRBP, STXBP1, SUB1, SYT11, TAB1, TACO1, TAF1, TAFA3, TAGLN, TARDBP, TARS1, TBC1D10C, TBC1D4, TBC1D9, TBL1X, TBXA2R, TCEAL3, TCN2, TEAD2, TENT5A, TEPSIN, TESK2, TEX10, TEX2, TGFBI, TGIF2, TGM2, THBD, THEM4, THSD1, TIGD2, TJP1, TJP2, TK1, TLE1, TLR1, TLR4, TLR7, TM4SF1, TMCC3, TMEM117, TMEM121B, TMEM128, TMEM135, TMEM154, TMEM158, TMEM17, TMEM177, TMEM178A, TMEM18, TMEM186, TMEM217, TMEM263, TMEM266, TMEM38B, TMEM45B, TMEM80, TMT1B, TNF, TNFAIP2, TNFAIP6, TNFRSF10D, TNFRSF12A, TNFSF10, TNIK, TOMM34, TOMM40, TOP2A, TOP3A, TOR1AIP2, TOR2A, TPD52L1, TPX2, TRA2A, TRAF1, TRAM2, TRAPPC6A, TRIM13, TRIM14, TRIM32, TRIM5, TRIM52, TRIP13, TRMT2B, TRNT1, TRPS1, TSKU, TSPAN3, TSPAN33, TSPAN9, TSPYL5, TTC12, TTK, TTYH2, TUBA4A, TUBB6, TUT7, TXNRD1, TYW3, UBALD2, UBASH3B, UBE2C, UBE2T, UCK2, UGGT2, UGT3A1, UHRF1, UPP1, UQCRB, USP13, VAMP5, VAT1L, VDR, VNN1, VPS9D1, VWA8, VWCE, WDHD1, WDR25, WDR54, WEE1, WFS1, WWC1, WWOX, XYLT2, YIPF2, YTHDF3, ZBED3, ZC2HC1C, ZCCHC7, ZCRB1, ZDHHC3, ZDHHC9, ZFP36L2, ZFYVE26, ZG16B, ZNF10, ZNF124, ZNF212, ZNF226, ZNF280D, ZNF503, ZNF524, ZNF557, ZNF574, ZNF581, ZNF626, ZNF664, ZNF706, ZNF786, ZNFX1, ZSCAN16

Column: Table_1.xlsx-Sig-HGNC_Symbol
Caption: MT1G, MMP7, TNFAIP6, CYP27B1, and CCL5/RANTES had the largest fold-changes ( Figure 1A and **Table S1**)  Click here for additional data file
Genes (425): ABCA1, ABCA7, ABCC5, ABHD17C, ACO1, ACOT7, ACOX2, ACTA2, ACVRL1, ADAM8, ADAMDEC1, ADAP1, ADGRE3, ADM, ADORA3, ADRB2, ADTRP, AGRP, AK4, AK8, ALDH1A1, AMPD3, ANOS1, APOBEC3A, APOL3, APOO, ARAP3, ARHGEF35, ARID5B, ASAP2, ASIP, ASPHD1, ASPM, ATF3, ATL1, BEX3, BIRC5, BNC2, BTG3, BUB1, C17orf58, C1RL, C1S, C2orf92, C3, C3AR1, CABLES1, CACNA2D3, CADM1, CAPN11, CAVIN1, CBLN3, CBR3, CCDC34, CCL13, CCL18, CCL2, CCL22, CCL23, CCL3, CCL3L1, CCL3L3, CCL4, CCL4L2, CCL5, CCNA1, CCNB2, CCND1, CCND2, CCNE2, CCR7, CD163, CD1D, CD22, CD274, CD302, CD38, CDC20, CDC45, CDCA5, CDCA7, CDCP1, CDKN3, CEP55, CEP70, CFB, CFD, CFP, CIDEB, CIROZ, CISH, CLCF1, CMBL, COBL, COBLL1, COL22A1, CORO1A, COXFA4L3, CRABP2, CRACDL, CRHBP, CRISPLD2, CRTAP, CSRP2, CST7, CTNNAL1, CTRC, CTTN, CXCL10, CXCL5, CXCL9, CYP27B1, CYSLTR1, DENND6B, DHRS11, DISC1, DIXDC1, DNAJB5, DNAJC5B, DNASE1L3, DPYS, DPYSL3, DUSP5, DUSP6, DYRK3, EBI3, EDN1, EFR3B, EMILIN1, ENC1, ENO2, ENTHD1, EPHB1, EPOP, ETV5, F3, FAM20A, FARP1, FBN2, FHL1, FLRT2, FMNL3, FNBP1L, FPR2, FSCN1, FYN, G0S2, GAL, GAPT, GAS2L3, GBP1, GBP2, GBP4, GBP5, GDPGP1, GEM, GIMAP7, GINS2, GIPC3, GJB2, GNG2, GNG7, GPC4, GPER1, GPR68, GPSM1, GREM1, GSDMB, GSN, GSTM4, HBEGF, HES2, HES4, HIVEP3, HK3, HOPX, HPSE, HS3ST2, HSD11B1, HSF2BP, HTR2B, ICA1, ICAM4, IFNLR1, IGF2BP2, IGF2BP3, IGFBP4, IL1B, IL32, IL3RA, IL7R, IQGAP2, KANK1, KCNJ1, KCNJ2, KCNN4, KLF9, KLHDC9, KLK4, KRABD3, LAMB3, LARGE1, LAT, LAYN, LDLRAD3, LGMN, LILRA3, LILRA5, LILRB5, LPL, LRRC28, LRRC8A, LTBP3, LY86, MAMLD1, MAP1A, MAP1LC3A, MAPK15, MCOLN2, MDK, ME3, MEF2C, MELK, MEP1A, MGAT3, MLLT11, MLPH, MME, MMP12, MMP7, MNS1, MOB3B, MOSPD1, MREG, MS4A6A, MS4A6E, MSANTD3, MSC, MT1A, MT1E, MT1F, MT1G, MT1H, MT1X, MT2A, MVB12B, MYBPH, MYL9, MYO7A, MYOZ1, NAALADL1, NBPF14, NCAPG, NCKAP1, NCS1, NECTIN4, NES, NFE2L3, NFKBIZ, NIBAN2, NINL, NIPAL4, NIPSNAP1, NKG7, NLRP12, NOTCH3, NREP, OCSTAMP, OPTN, ORM1, ORM2, OSM, P2RX1, P2RY11, P2RY8, P4HA2, PAK1, PAPLN, PBX4, PDE6G, PDE9A, PDPN, PFKP, PGBD5, PGM2L1, PGM5, PITX1, PKD2, PLEK2, PLEKHG3, PLEKHO1, PLIN4, PLTP, PODXL, PROCR, PRR5L, PSD3, PSME2, PSTPIP2, PTGDS, PTGES, RAI14, RAP1GAP, RAP2B, RASGRP4, RASL11B, RBP1, RBP7, RETREG1, RGS1, RGS18, RGS20, RHBDF2, RMI2, RNASE1, RTN1, S100A16, S100A8, S100P, SARDH, SASS6, SCG5, SCIN, SDC2, SDS, SELENOP, SEMA3A, SEMA4A, SEMA6B, SERINC2, SERPINE1, SERPINF1, SEZ6L2, SHMT1, SIGLEC1, SIGLEC10, SIGLEC12, SIGLEC15, SLAMF1, SLAMF9, SLC14A1, SLC18B1, SLC1A4, SLC22A4, SLC29A4, SLC2A1, SLC2A6, SLC30A3, SLC39A8, SLC40A1, SLC41A2, SLC5A3, SLC7A11, SLC7A5, SLC7A8, SLIT3, SLITRK4, SMOX, SMPDL3A, SNCAIP, SNX10, SOCS1, SOCS2, SOD2, SOX4, SPARC, SPRED2, SRGAP3, SRPX2, SRXN1, SSPN, STARD13, STAT4, STMN1, STRBP, SYP, TAFA3, TESK2, TGM2, THSD1, TIAM2, TIPE3, TK1, TLE1, TLR5, TLR7, TM4SF1, TMCC3, TMEM14A, TMEM163, TMEM178A, TMEM236, TMEM37, TMIGD3, TMT1B, TNFAIP3, TNFAIP6, TNFRSF21, TNFRSF4, TNIK, TOP2A, TRAF1, TREM1, TRIM14, TRIM35, TRIP13, TRPV4, TSKU, TSPAN33, TTK, TUBA4A, TUBB3, TUBB4A, UBE2C, UHRF1, VDR, VSIG4, VWCE, WWTR1, YPEL4, ZC3H12A, ZDHHC1, ZG16B, ZNF467, ZSWIM4
